Source: Rummagene, which extracts columns of genes from supplementary tables. Genes are given as human symbols even where the study used another organism, and not in the table's order.

Genes (8): C12orf57 C2 C3 C4A C5 C6 C7 C9
Column: 520_2021_Article_6193.nxml--Unnamed_0
Caption: Tables 2 and **3**  Caregiver characteristicsC1C2C3C4C5C6C7C8C9C10C11

Paper: PMC8464553
